Paper: PMC11973019
Source: Rummagene, which extracts columns of genes from supplementary tables. Genes are given as human symbols even where the study used another organism, and not in the table's order.

Column: CGE-107-570.nxml-TABLE_1-Gene
Genes (6): DICER1 DYNC1H1 MLH1 MSH2 RPS6KA3 SCN9A
